Paper: PMC12947266
Gene lists read by software from the paper's tables and supplementary files (Rummagene). Names were converted to human gene symbols, whatever the organism studied; row order is not kept.

Column: Table_4.xlsx-Sheet1-Unnamed_6
Genes (700): ABCB11, ABCC9, ABCG1, ABI3, ABLIM1, ACAD10, ACBD4, ACKR4, ACSS3, ACTA1, ACTG2, ADA, ADAM28, ADAMDEC1, ADAMTS9, ADAMTSL1, ADAMTSL2, ADAP2, ADCY7, ADCYAP1, ADGRB2, ADGRE1, ADGRF5, ADGRG1, ADGRL2, ADRA2B, AGFG2, AGMO, AGTRAP, AHNAK2, AHR, AIF1, AK1, AKNAD1, AKR7A2, ALDOC, ALOX5, ALS2CL, ANGPT2, ANGPT4, ANK2, ANKRD29, ANKRD6, ANO1, ANOS1, AOX1, APELA, APOE, ARAP2, ARHGAP26, ARHGAP30, ARHGAP45, ARHGDIB, ARHGEF3, ARSI, AS3MT, ASGR2, ASIC4, ASL, ATAD5, ATP10A, ATP2A3, ATP8B1, AURKC, AXIN2, B3GALT2, B3GALT4, B4GALNT4, BAALC, BAIAP2L1, BAMBI, BBC3, BCAM, BCAR3, BCL11B, BCO2, BDKRB2, BGN, BIN1, BIN2, BMF, BMP4, BOK, BSN, BTBD3, BTK, C1QA, C1QB, C1QC, C1QTNF5, C1QTNF6, C5AR1, C5AR2, CA12, CABP1, CADM3, CADPS, CAPN3, CASQ1, CBLN2, CCDC110, CCDC136, CCDC80, CCDC89, CCDC92, CCR5, CD14, CD300E, CD53, CD55, CD68, CD82, CD86, CDC6, CDH11, CDH6, CDKN1C, CDO1, CEBPA, CEP126, CFAP100, CFAP54, CFB, CFP, CGNL1, CH25H, CHRDL1, CHRNG, CITED2, CLDN15, CLEC11A, CLEC3B, CLEC4A, CLEC4D, CLEC4F, CLEC5A, CLHC1, CNGA3, CNKSR3, CNPY1, CNR1, COL15A1, COL18A1, COL28A1, COL2A1, COL7A1, COL9A2, COXFA4L2, CPNE7, CPQ, CPXM2, CRABP1, CRABP2, CREB5, CRLF1, CRYAB, CSF1R, CSF2RB, CSTF2T, CT55, CTHRC1, CTNNA2, CTSC, CTSS, CXCL1, CXCL8, CYBB, CYP1A1, CYSTM1, CYTH4, DACH1, DBP, DCLK1, DCLK3, DDAH2, DDIT4L, DENND2A, DENND2C, DES, DGKI, DHRS9, DISP3, DLG2, DNAI2, DNAJC22, DOCK4, DOCK8, DPEP1, DPYS, DRC10, DTNA, DTNB, DUSP6, E2F7, ECM2, EDNRB, EEPD1, EFEMP1, EFHD1, EFHD2, EFNA5, EFNB2, EGFL7, EGR1, EHF, EIF2S3, ELN, EMB, EMILIN2, ENG, EPDR1, EPHA3, EPHX1, EPHX2, EREG, ETFBKMT, EVI2B, EXD3, EXO1, EYA1, EYA2, EYA4, F2RL1, FABP4, FAM111B, FAM20A, FCAR, FCER1G, FCGR1A, FCGR2B, FCRLB, FERMT3, FES, FGR, FIBIN, FLRT2, FMNL1, FN3K, FNDC9, FOXC1, FOXC2, FOXS1, FRMD4B, FTL, FZD10, GAL3ST3, GALNT12, GALNT13, GALNT6, GCNT4, GDPD3, GK, GLDN, GNA15, GNAT1, GPR143, GRIA1, GRIK1, GRIK2, GRTP1, GSC, GSN, GUCY1A1, GUCY1B1, HAL, HAS1, HAVCR2, HBEGF, HEATR4, HHIP, HIP1R, HIVEP3, HK3, HOPX, HOXB6, HOXC11, HOXD3, HOXD8, HOXD9, HPDL, HPSE, HS3ST1, HSD11B1, HSPB2, HTR2A, HUNK, HYI, IBSP, ICAM3, IGFBP2, IGFBP6, IGSF3, IGSF5, IGSF8, IKZF1, IL10RA, IL18, IL18R1, IL1B, IL1R2, IL1RAP, IL1RN, IL2RG, IL33, IL33R, IL6, IL6R, IL7, INPP4B, INPP5D, IRAG2, IRX1, IRX6, ISL1, ISLR, ITGA8, ITGA9, ITGAL, ITGAM, ITGB2, ITGB8, JUP, KCNA3, KCNIP1, KCNJ15, KCNJ5, KCNJ8, KCNK12, KCNT1, KCP, KERA, KHDRBS3, KLF15, LAMB3, LAPTM5, LARP1B, LAT2, LCP1, LCP2, LDLRAD4, LEF1, LFNG, LGI2, LHX8, LIF, LIMS2, LNX1, LONRF3, LRP4, LRRC73, LRRTM4, LSP1, LTA4H, LTBP3, LYN, LYVE1, MAB21L1, MAB21L2, MAFB, MAMDC2, MAP1LC3A, MAP1LC3C, MAPK8IP1, MARCKS, MARCO, MAST4, MCEMP1, MDK, ME3, MEFV, MEGF10, MEOX2, MET, MFRP, MFSD2A, MILR1, MKX, MLLT3, MMP1, MMP12, MMP16, MMP3, MMP9, MOGAT1, MORC1, MPP3, MRC1, MRO, MROH5, MS4A7, MS4A8, MSR1, MTSS1, MUSTN1, MX2, MXRA8, MYO1F, MYOM3, MYRIP, MYZAP, NAP1L5, NCF1, NCKAP1L, NEDD4L, NEGR1, NFE2L3, NGF, NHERF4, NIBAN1, NIPAL2, NIPAL4, NKD1, NNAT, NOCT, NOP53, NPL, NPTX1, NQO1, NR1H3, NR2F2, NRG1, NRK, NRP1, NRROS, NTN1, NUAK1, NUDT8, NYX, OAF, OBSCN, OC90, OCSTAMP, OGN, OLFML2A, ORC1, PAMR1, PAPPA2, PARVG, PAX8, PCBP3, PCOLCE2, PCSK6, PDE1B, PDE4C, PDE6A, PDE8B, PDGFB, PDGFD, PDK3, PDK4, PDPN, PECAM1, PELI2, PERP, PHLDB2, PHYHD1, PI15, PICALM, PIK3AP1, PIK3CD, PIK3CG, PIK3IP1, PITX2, PLA2G4A, PLAC9, PLCB2, PLCD1, PLEKHG6, PLK2, PLPP6, PLPPR2, PLVAP, POLD4, POLQ, POSTN, POU5F1, PPARG, PPL, PPM1H, PPP1R1A, PPP2R2B, PRCP, PRDM1, PRKCQ, PRLH, PROB1, PRR5L, PRSS23, PRSS35, PRTFDC1, PRXL2A, PSMC3IP, PSTPIP1, PSTPIP2, PTAFR, PTBP3, PTGER4, PTGFR, PTGIS, PTGR1, PTGS2, PTPN6, PTPRC, PTPRD, PTPRK, PTPRN, QRICH2, RAC2, RAD51AP1, RAPGEF3, RASGRP4, RBP1, RCSD1, REEP1, REL, RELL1, RET, RETN, RGS1, RGS16, RGS20, RHBDL2, RHPN1, RIBC1, RNASE2, RND2, RNF128, RNF150, RNF157, RNF187, ROBO2, RRAGD, RRP8, RSPH9, RSPO1, RTN4RL1, RUNX3, S100A13, S100A14, S100A16, S100A8, S100A9, SALL1, SAMD3, SAMSN1, SARDH, SATB1, SATB2, SCAMP5, SCARA5, SCARF1, SCD5, SCN1B, SCN3A, SCN7A, SDS, SELPLG, SEMA3D, SEMA3E, SERINC2, SERPINB1, SERPINB10, SERPINB12, SERPINE2, SH2D7, SH3BGRL2, SH3TC1, SHANK1, SHISAL1, SHOX2, SIGLEC1, SIM2, SIPA1L1, SIRT3, SLC11A1, SLC16A6, SLC25A21, SLC27A2, SLC37A2, SLC38A11, SLC38A3, SLC40A1, SLC4A4, SLC7A10, SLCO2A1, SLCO2B1, SLCO4A1, SLIT3, SLITRK6, SMAD6, SMARCD3, SMPDL3A, SMTNL2, SNTA1, SOBP, SOD3, SOX5, SOX9, SPA17, SPARCL1, SPATA20, SPI1, SPIN4, SPP1, SRGN, SSC5D, ST14, ST8SIA4, STAB1, STAP2, STIL, STING1, STMN2, STPG1, STRIP2, STXBP6, SUSD1, SUSD3, SYBU, SYCP2L, SYK, SYN1, SYNE3, SYNJ2, SYT9, TBC1D16, TBX4, TCEA2, TCEA3, TCN1, TES, TFEC, TGM2, THBS1, THBS2, THBS4, THNSL2, THRB, TIE1, TIMP4, TIPE2, TIPE3, TLR2, TLR7, TM7SF2, TMCC2, TMEM100, TMEM108, TMEM121B, TMEM132D, TMEM14A, TMEM154, TMEM229B, TMEM59L, TMEM63C, TNFSF18, TNFSF4, TNFSF8, TNNI1, TNNI3, TNXB, TPPP3, TPST1, TRDN, TREML2, TRIM36, TRIM52, TRIM6, TRPM2, TSHZ2, TSNARE1, TSPAN12, TSPAN13, TTC12, TTC7A, TTC9, TTN, TXLNB, TYROBP, UBTD1, UCP2, UNC119, VAMP8, VAV3, VIT, WAS, WDFY4, WNK2, WNT2, WNT5A, XDH, XIRP2, YJEFN3, YPEL3, ZFP1, ZIC1, ZMYND10, ZNF467, ZNF536, ZNF775
